Paper: PMC7355836
Gene lists read by software from the paper's tables and supplementary files (Rummagene). Names were converted to human gene symbols, whatever the organism studied; row order is not kept.

Column: biomolecules-10-00834.nxml--Gene_Symbol_of_Protein_Target
Caption: response were significantly related to STAT3 expression in 10 cancer cell line types separately (**Table 1**)  The correlation between STAT3 expression and drug response (Top 10)CYP17A1ATP6V0A1ARG1; ARG2ESR1; GPER1PSMB5EZH2TGFBR1PDE5SPTLC1; SPTLC2; SPTLC3PLK1DPP4HSP90PIK3; PLK1PDE4A; PDE4B; PDE4DAURKA; AURKB; AURKCBIRC5MDM2; MDM4JAK1; JAK2AKT1PIK3CB; PIK3CDTNKSMGMTPTP4A3ABL1; BCR; KITGPX4CLK1; CLK4LYPLA1KDM6A; KDM6BPIK3CBADORA2ABAXFAAHCERS1; CERS2; CERS3; CERS4; CERS5FNTA; FNTBMCL1; BimDHFRF2RBTKMDM2; TP53PKCMTOR;PIK3CA; PIK3CB; PIK3CDSMONR3C1TOP2ASTK33FLT3; KDR; MET; RETUSP7CA9FASN; HMGCS1BCL2; BCL2L1; MCL1S1PR1FLT3ATP1A1; ATP1A2; ATP1A3; ATP1B1RAD51MDM2TASP1FLT1; FLT3; KDRHDAC6
Genes (35): DHFR, TOP2A, STK33, PRRT2, CA9, PLK1, USP7, CYP17A1, PIK3CB, LYPLA1, TNKS, S1PR1, AKT1, DPP4, MDM2, TGFBR1, PDE5A, ADORA2A, F2R, PSMB5, MGMT, SMO, HDAC6, GPX4, ATP6V0A1, BAX, BTK, TASP1, RAD51, PTP4A3, EZH2, FAAH, BIRC5, FLT3, NR3C1
